Paper: PMC4707268
Source: Rummagene, which extracts columns of genes from supplementary tables. Genes are given as human symbols even where the study used another organism, and not in the table's order.

Column: fnmol-08-00084.nxml--Core_candidate_genes_for_language_evolution
Caption: for language processing, or interact with some of our candidates for language evolution (Table **1**)  Genes discussed in sections 3 and 4AHNAKAHNAK2AL158821.1AL356585.1AP4E1ASTN2CARNS1CDKL5CENPFCYP26A1CYP26C1DAZ2FAM230AFLJ22447GIMAP8GOLGB1HAS1HAS3IL4I1IRG1LMO7MAP6MSRAMT-ND4LMYO10NQO1PADI2PADI3PLAURAD21-AS1RIMKLARTL1SERPINB2
Genes (68): ABL1, AKT1, APOE, ARX, ASCL1, AUTS2, BMP2, BMP7, CAPN15, CBL, CDC42, CEBPB, CITED2, CMIP, CNTNAP2, CREBBP, CTNNB1, DISP1, DLL1, DLX1, DLX2, DLX5, DLX6, DYRK1A, EGR1, EP300, ERBB4, FEZF2, FMR1, FOXG1, FOXO1, FOXP1, FOXP2, GAD1, GBX2, GLI3, GTF2I, HES1, LHX2, MAPK1, MECP2, MEF2A, NCAM1, NCOA6, NFASC, NODAL, NRG1, OTX2, PAX6, POU3F2, PTEN, ROBO1, ROBO2, RUNX2, SATB2, SHH, SIRT1, SLIT1, SLIT2, SPAG5, SRGAP2, SRGAP3, SRPX2, TBR1, TP53, TSC1, VCAM1, ZBTB20

Column: fnmol-08-00084.nxml--Viral_genes_important_for_language_evolution
Genes (18): CCR2, CCR7, CCRL2, CLEC2D, CMKLR2, CXCR4, DHFR, EBLN2, ELOVL4, ERVFRD-1, ERVW-1, FGR, GPX1, GPX2, SERPINE1, SRC, XCR1, YES1

Column: fnmol-08-00084.nxml--Non-viral_genes_important_for_language_evolution
Genes (28): ACOD1, AHNAK, AHNAK2, AP4E1, ASTN2, CARNS1, CDKL5, CENPF, CYP26A1, CYP26C1, DAZ2, GIMAP8, GOLGB1, HAS1, HAS3, IL4I1, LMO7, MAP6, MSRA, MT-ND4L, MYO10, NQO1, PADI2, PADI3, PLAU, RIMKLA, RTL1, SERPINB2
